Paper: PMC6555745 (part 1 of 2)
Source: Rummagene, which extracts columns of genes from supplementary tables. Genes are given as human symbols even where the study used another organism, and not in the table's order.

Column: 12864_2019_5750_MOESM2_ESM.xlsx-Brain-Unnamed_1
Caption: Considering the small differences in gene expression between **2**  Table S2. Gene ontology enrichment analysis data of differentially expressed genes. Full list of enriched biological pathway gene ontologies in upregulated and downregulated gene datasets in brain, heart, skeletal muscle, and common genes as outputted fromx GOrilla. (XLSX 140 kb)
Genes (590): RBMX, RPS10, MAP3K5, EIF4H, CDC42EP4, NDUFB10, IQSEC1, LZTFL1, FAM171A2, CEND1, PPFIA2, SRSF9, MDH2, PPIA, NDRG3, VAMP2, VDAC1, ATP6V1G1, KRT19, DBNL, MAP4, PRKAR2B, RIMS2, CALD1, PGM1, UBE2O, HEPACAM, DCTN2, TRIM9, PFKL, ADD2, PRDX5, PPP6R2, NDUFS5, ATP1B2, MAG, ATP5PD, NSF, RIMS1, CFL1, LNPEP, GDI1, MYH9, ACAA2, LMBRD2, CALB1, GPD2, PSMD2, DCLK1, ILF3, SLTM, ATXN2, FARP1, HBM, COX4I1, ACADS, DPYSL3, MYO18A, HSPE1, RAP1GDS1, HBE1, LASP1, PTPRN2, RTN3, TAGLN2, HNRNPLL, CMPK1, SNX3, REEP2, SRSF2, CRIP2, GLUD1, SPECC1, CAST, CKM, TRIM28, CRMP1, ATP2B3, MPZ, LIN7B, CSDC2, KIAA1191, AAK1, STX1B, ILDR2, LMNA, PRDX1, ACOT9, LMO7, NDUFS6, EIF4B, FUBP1, MSN, BAG3, PRKAR1A, PPP1R2, C9, STMN1, CAMK2A, GSN, OCIAD1, PRRC2A, SNAP25, DENND1A, HNRNPA2B1, ATP2A2, AKR1B10, ANLN, AK2, RTN4, GRIN2B, TRAF3IP2, EPN3, MPST, EEF1A1, CD59, POMC, H1-10, NPTN, DNM1, PA2G4, TPPP, SYP, RPL13, NUMA1, KRT18, GNAO1, UQCRC2, SEPTIN3, SIRPA, PMP22, CCT4, SYNE1, TUFM, CCT3, TAC3, CDH13, NPEPPS, BSN, MFF, PDHB, CEP170, EEF1B2, EIF4EBP2, AARS1, RALGAPA1, SLC32A1, HNRNPH1, SNCB, COX6C, HSPA9, ERC1, ATP2B1, RPL24, ALYREF, SULT1B1, ARPC3, ARHGAP1, CKAP5, HNRNPA3, MAP1B, PDCD6IP, ITGB8, HMGB3, UQCR10, GAS7, P4HB, HNRNPA1, PNCK, GSTP1, ZNF638, SNX6, DDX17, PCMT1, TCEA2, ATP2B4, STIP1, CEP170B, ACLY, SLC1A3, SCG2, TKTL2, GSTA1, EIF3C, ABAT, MTSS2, ASTN1, RBM8A, NSFL1C, PPP1R12C, BCAP31, C3, GSTO1, SPTBN1, ADD3, PSMF1, GNG3, PDIA3, CA2, EPB41L2, CYC1, USP5, KIAA1671, EIF4G1, PIP5K1C, ACYP2, NHSL2, CIRBP, ST13, SYNGAP1, SORBS1, PDXK, IDH3A, DYNLRB1, JPT1, KIF2A, HRAS, PLEC, NDUFS8, SRSF5, SFXN3, PPP1R1A, AGAP2, TPPP3, EPB41L3, CNRIP1, SGIP1, ATG3, PDHX, ANXA6, ETFB, ADD1, CDV3, GAD2, PAM, CDKL5, VCP, VGF, BIN1, ARHGEF2, PKM, DPYSL4, BCAS1, APC, DCX, GLUL, HSPD1, ALDOA, ANKFY1, NDUFA13, CRTC1, EPN1, CAMSAP1, TLN2, ATP5F1B, SRSF4, CTTN, HSPA4L, LYSMD1, TXN2, MDH1, HSPB6, STOML2, SLC12A2, DTD1, CLTC, YWHAQ, KIF5B, SAFB, ANXA7, LRP1, KLC1, PITPNC1, SEMA7A, CDC37, MPP3, AIP, CPE, ARFGAP2, ARFGEF3, RELL1, POLR3A, GJA1, CLASP2, SNAP91, DLAT, PEBP1, NUDT5, WDR47, PRDX2, TNC, NDUFC2, SIPA1L1, PLXNA1, PRICKLE2, CALB2, HSPA12A, PPP1R12B, CSRP1, MYEF2, YWHAH, NEDD4L, PMP2, CASKIN1, ATP6V1G2, PARK7, TP53BP1, BAD, SDHA, ANP32E, STX12, SV2A, AK1, MAP2, PACSIN1, NAGK, MARK3, TMOD2, NUCKS1, PRKCG, CANX, PRKCB, IQSEC2, CIAPIN1, GPM6B, LRRC7, DCLK2, ARHGAP44, NSRP1, STXBP1, SLC4A1, MBP, SLC1A2, UBQLN1, AMPD2, PPP1R12A, KRT7, RHOA, NCAM1, UBXN4, NDUFV1, GABBR1, SRCIN1, SARNP, ANK2, RPS18, MAP6D1, MAP7D1, DAAM2, EPS15L1, SHISA7, HSPA5, SYN1, EPB41L1, RPL17, ARVCF, TNS1, SGTB, CHAMP1, PAK3, ATP2B2, AFP, PCNP, H1-3, HNRNPUL2, TOMM34, SYN2, UQCRQ, ABRAXAS2, ABLIM2, RAP1GAP, PLP1, GPHN, CLTB, CORO1B, MACF1, TTBK1, ANP32B, SEPTIN7, KIF21A, PTN, PRDX6, AHNAK2, WDR1, CFAP36, ATAT1, RPH3A, SAMD14, GUCY1A2, RPL23A, MAP1S, CACNA1B, ARPC2, ITSN1, SLC6A17, SNW1, PKP4, SORBS2, TSTD1, PTPRN, MAP1A, DNAJC6, PACSIN3, PYGM, CBX6, OSCP1, CLPP, NDUFA5, SERBP1, TUBA4A, RCN3, VAMP1, CNBP, MTSS1, SHANK1, OXCT1, VDAC2, OXT, GRN, LETM1, CNP, PSD3, RTN1, ANK3, AFDN, PSPC1, ACAT1, ATP5F1A, BRSK1, PPP1R9B, CNN3, CD151, G6PD, NDRG1, MAP6, UBA1, DLG3, PIP5K1A, KCNJ16, CSRP2, ATP6V1B2, RDX, NEFM, AGRN, NDUFA7, RBM3, PLPPR3, ARFGAP1, H1-0, MINK1, STOM, NUDC, CDA, SDHB, CLTA, OXR1, PIR, THY1, HNRNPR, RAPGEF2, CROCC, UQCRH, PDHA1, ALDOC, NEBL, PCCA, FNTA, EIF3A, PIN1, EWSR1, PRKG2, RPS6, DARS1, NDUFV2, AHNAK, KRAS, PRRC2C, ATP6V1F, WASHC2C, RUFY3, ALDH5A1, UCHL1, UBXN1, PPP3CA, ARHGDIA, PRX, SGSM1, NEFL, AMER2, CAP2, GPR158, NDUFS1, SLC17A6, NMRAL1, VAPB, BCLAF1, RAB11FIP2, AP3D1, HOOK3, ATP5IF1, SH3GL3, ATP5PO, AARSD1, CDH2, PALM, MAPK3, IMMT, PRKAR2A, FLOT1, FETUB, SYT1, EPRS1, NPY, NUCLEOLIN, NDUFS3, ESD, SUB1, THRAP3, ANXA2, RPL7, DLGAP2, DPYSL5, NAPG, SRGAP3, HNRNPK, CRELD1, NDUFA2, SFPQ, CHGB, HAGH, DMTN, ATP6V1D, VAMP4, GDI2, ALDH2, MAPRE3, ZYX, ABI2, TBCA, HSPA4, UQCRC1, RPS26, DGKA, GFAP, AVP, HMGB1, TBCB, SPTBN2, PITPNM1, RUVBL1, SNX12, MAP7D2, NEFH, CPNE6, NHERF1, DBN1, CHCHD6, DYNC1H1, PCLO, CPLX1, PRRT2, TF, SF3B2, PPFIA3, ATP6V0A1, NDUFB5, EVL, SLC25A5, GPSM1, SNRPC, ATP1A2, PC, MAPT, NDRG4, ZNF326, ARHGAP32, ATP5PF, NDRG2, PPP2R5C, CTNNA1, ZFYVE19, ZC2HC1A, CACNA2D1, ARHGDIB, DNM1L, MAP7D3, TAGLN3, AGFG2, NDUFB11, TPM3

Column: 12864_2019_5750_MOESM2_ESM.xlsx-Heart-Unnamed_1
Genes (440): CTNND1, CLPP, HADHB, NDUFS4, PCNP, HNRNPUL2, SMPX, WDR1, MB, CSRP3, PIN1, SRSF3, SAFB, FLOT2, ANK1, STIMATE-MUSTN1, LPP, ADD1, HSPD1, CNN1, STOML2, NUMA1, ALDH6A1, HMGB2, CYC1, NARS1, SMTNL2, SLC8A1, HSPA1A, C7, RPL24, LMOD2, MYOM1, PCCA, PA2G4, MDH2, C9, AKR1A1, FXYD1, ESD, HSP90AB1, MDH1, SLC25A42, DARS1, HNRNPK, SORBS1, MYBPC3, GDI1, PLEKHA7, MYH15, MYL7, SMYD1, FGA, AGL, NNT, CKM, DTD1, EIF4EBP2, MYH9, DLAT, LAMB2, H1-3, SELENBP1, SFPQ, NDUFS1, UBA1, CCT4, TRDN, SPTB, FERMT2, PALLD, PRKAR1A, CLTA, LANCL2, VAPB, PRKAR2A, ANP32E, TAGLN, ALB, HSPB7, BOLA1, PDK4, ANXA2, THRAP3, PIN4, EFEMP1, ACSF2, NDUFB9, UQCRB, ESAM, PLG, AFDN, IDH3A, HBM, LNPEP, GLUL, MYH6, LSP1, RPS16, SLC25A3, ATXN2, ACAT1, SGCG, COX4I1, MYLK, TMT1A, CTNNA3, HNRNPA2B1, NDUFA12, SARNP, SGCB, ABLIM1, FHL1, ATP5PO, TMPO, SPTBN1, HSPE1, KANK3, FAU, ATPAF1, YWHAQ, LDB3, NID1, AGRN, HMGB3, SUB1, APOH, NDUFV1, NDUFS3, HSPB1, TRIM72, ETFB, AHNAK, CFI, CRAT, ATP5MK, KANK2, COX6C, EPB42, SAMM50, PACSIN3, PKP2, CANX, NDUFA13, SRL, CDH13, HPX, CFH, AMPD3, SYNM, SIRT5, PDIA3, LMNA, AGT, SPTAN1, PPP1R12B, COQ8A, CD59, PDLIM3, COX6A1, LUM, TUBA1B, CISD1, JPH2, CDH2, BCAM, EIF4B, NDUFB5, OGDH, KRT8, IMMT, CIRBP, XIRP2, ETFDH, NHLRC2, CFP, SGCA, ARVCF, LMO7, ALDH2, ME2, APOB, VDAC2, ATP2A2, SDHB, AKR1C3, FGG, ATP5F1A, CFL1, FAHD2A, OSBP, DBN1, RPS9, KRT18, EPB41L2, GSN, HNRNPA1, MYOZ2, DCN, PDS5B, SORBS2, TNNI3, UBXN1, BAG3, NACA, PLS3, PDHA1, NSFL1C, ATP1A1, NDUFA7, APOA1, CCT3, EIF4G1, FHL2, FCGBP, UQCRQ, PALMD, GDI2, HIBADH, NDUFB8, ANXA5, PDP1, THBS1, PYGM, NDUFV2, PRDX6, TNNT2, MSN, ATP5PD, VCP, CLIP1, ACAA2, CA2, F2, FETUB, EHD4, AK1, EEF1A1, NSRP1, PHB1, FBLN1, C6, SLC16A7, ENAH, ATP5F1B, H1-0, ALDOA, ATP5IF1, JCHAIN, PDHX, PEBP1, PCMT1, DPYSL3, UQCRC2, ETFA, PLPBP, PRPH, NDRG3, PPP1R12A, ACADS, NPEPPS, CKMT2, NUCLEOLIN, MAP4, KCNJ5, ITIH3, AMBP, ANK3, CTNNB1, CAST, PDK2, EIF3A, ANP32B, TTN, LGALS1, TLN2, ANP32A, ANXA6, MRPS16, MARCHF1, APOO, IDH2, CP, NDUFA8, OCIAD1, F9, EEF2, AK2, OXCT1, DYNC1H1, MCCC2, UQCRC1, CORIN, UQCR10, C3, P4HB, CAVIN1, NOP58, PGAM2, ATP5PB, OGN, SLC4A1, PDLIM5, LASP1, GPI, CHCHD3, PIGY, PKLR, FUBP1, PKM, TSSC4, HBE1, LAMC1, AK3, TF, EEF1B2, USP5, GSTO1, ADD3, NDUFB10, NDUFB7, UBE2L3, NMRAL1, MAPRE2, ALDH4A1, HADH, PHB2, GLUD1, MDK, RTN4, SERBP1, ZYX, SCRIB, TPM4, GCDH, TSTD1, SLC25A12, PFKP, PDCD6IP, HMGB1, HDGF, PRDX5, AARSD1, RBM3, FLNC, HADHA, RPS24, TNS1, GAPDH, A2ML1, FLNA, SDHA, TUFM, TLN1, SUCLG2, C5, RPL13, HNRNPA3, SNX6, UQCRH, PGM1, CALD1, RPS10, NDRG2, NT5C1A, BCKDHA, LRP1, PPIA, ALDH5A1, BCAP31, NEBL, NDUFA2, APOOL, NES, ACADM, CSRP1, TNNC1, CD2BP2, ISOC2, RPL7, RUVBL1, MACROD1, DES, FBLN5, CAVIN2, TOM1, PTN, TAX1BP3, TXN2, ATP5PF, CDV3, TBCA, PRDX2, FNTA, PPP1R2, AIFM1, NDUFA5, MRPL47, PRKCSH, TUBA4A, SURF1, VWF, FH, NDUFS5, ANXA7, HSPB6, PARK7, GSTA1, MYL4, DTNA, PLEC, ILF3, H1-10, C8A, ATP5F1E, COL20A1, NUCKS1, ILF2, CRIP2, PDHB, RAB5C, SYNPO2, SYNPO2L, CNN2, TRIM28, FBN1, HSPA9, JPT1, EPB41L3, KNG1, A2M, NDUFS6, HSDL2, CHCHD6, PSMD2, NDUFC2, ACTN2, CAP2, SLTM, ALDOC

Column: 12864_2019_5750_MOESM2_ESM.xlsx-Skeletal_Muscle-Unnamed_1
Genes (264): GSTP1, NMRAL1, ANKRD2, ETFA, RPS16, MYBPC2, UQCRC2, CACNB1, ENO3, SIRT5, PPP1R3A, CACNA2D1, SDHB, GDI1, PDHB, SQSTM1, LANCL2, SERPINH1, C6, TNNI1, PSMD2, STIMATE-MUSTN1, NDUFA7, GAPDH, ANP32E, AHNAK, ACYP2, H1-3, MYL11, HNRNPA2B1, EIF4B, PHKG1, NDUFC2, TMPO, OBSCN, SMTNL2, EFEMP1, CSRP1, ATP5F1B, CAP2, SMPX, PPP1R12B, CCT4, TNNC1, MYOM2, JPH1, NDUFB10, RPS10, EIF2A, DCN, TNXB, ALDH6A1, MYOM1, NUCKS1, ALDH2, PA2G4, HBM, NDUFS6, PPP1R1A, TNNI2, PDLIM5, AGL, TAGLN, H1-0, UQCRH, TXN2, AK2, SYNPO, MYH2, PPP1R2, BCAP31, HSPA1A, NNT, ATP2A1, NDUFA5, PDLIM3, PCMT1, XIRP2, HNRNPA1, AK1, GLUD1, TTC31, PEBP1, ACAA2, ETFB, LUM, ANK3, FLNC, SYNPO2, AKR1B10, PCNP, CASQ1, ACAT1, SPTAN1, NDUFS3, PDLIM7, MYOT, UBXN1, NEFM, ANXA2, NDUFS5, PHKA1, NDUFS1, C7, BPGM, TNNC2, PKM, OGN, FXYD1, PACSIN3, SGCA, CHCHD3, UQCRC1, CFL1, ATP5F1A, CKM, CLTA, MPZ, GPI, HSPB6, FHL1, RPS6, JPH2, HNRNPA3, MYOZ3, USP5, NACA, LNPEP, GYS1, RPS25, FBP2, PIN1, ANXA7, NPEPPS, NDUFS8, ATP1A2, IDH3A, LDB3, ATP5PF, NDUFB5, MYOZ1, GDI2, MBP, TRIM72, CLIP1, NEB, RPL24, MYBPC1, MAP4, NDUFA13, CDV3, MDH2, ETNPPL, SPEG, RPL23A, COL20A1, PBXIP1, CKMT2, NDUFV3, NSFL1C, H1-10, SERBP1, NEU3, NAPG, GPD1, DTD1, CDH13, FNTA, ATP5PB, CACNA1S, C9, PPIA, PVALB, ALPK3, TUBA1C, DNAJB4, ANXA6, ATP5IF1, PYGM, CALD1, PGM1, UQCR10, HMGB3, SRL, MYH1, ADPRH, COX6A1, ACTN3, PDHA1, TRIM28, CIRBP, MYPN, TMEM38A, LMNA, TTN, PLEC, MYL1, SYNPO2L, EDF1, TF, NDUFB7, DARS1, DTNA, BAG3, MACROD1, TUFM, TSTD1, FBN1, C8A, UQCRQ, PFKM, EIF4G1, SLC4A1, SMTNL1, CSRP3, FETUB, LMCD1, P4HB, SDHA, ACADS, MSN, ATP5PO, OCIAD1, LRP1, MDH1, RBM3, LAMB2, LDHA, NDUFV2, STRAP, PLG, TNNT3, ACTN2, ALDOA, PAK2, C3, FCGBP, MRPS16, MYL4, TPPP3, HSPB1, TP53BP1, PARK7, COX4I1, ZYX, PRDX6, F2, MYOZ2, ATP5MK, NDRG2, PGAM2, PIGY, NID1, HSPE1, HSPA9, HADH, SYNM, CAVIN1, NUCLEOLIN, IGFN1, CAST, ADPRHL1, CAVIN4, DES

Column: 12864_2019_5750_MOESM1_ESM.xlsx-Common_HvPA-Differential_gene_expression_of_hibernation_vs_post-arousal_across_all_tissues_common
Caption: RNA-seq in brain, heart, and skeletal muscle grouped samples of the same tissue (Fig. **1**)  Table S1. Differential gene expression of RNA sequencing. Full list of differentially expressed genes with FDR < 0.05 for brain, heart, skeletal muscle, and common genes as outputted from EdgeR. Log2 fold change is relative to hibernation (i.e. > 1 Log2FC is higher expression during hibernation). (XLSX 1302 kb)
Genes (2159): GYS1, ANXA11, GNA12, ANKRD17, GSTZ1, INPP5D, GTF2H2, ADAMTS6, SLU7, YY1, TAF6, FBXO9, HBE1, YIPF4, STAG3, RUNX1T1, BAP1, ITGA2B, ISG20L2, DENND6A, PPP4R3A, NAA40, B3GNT2, ABHD10, ODF2L, MAPK8, KHSRP, USP11, UGT8, KAT6A, TANC1, RSBN1L, ANKRD39, IQCC, TNPO1, PSMD11, NUP214, OGG1, TDG, TMEM39B, COMMD6, LMBR1L, MCL1, PTBP1, GARRE1, HTATIP2, GLDC, ZNF777, GCNT2, IFI27L2, DPH5, KLHL33, MED15, SLC27A6, GIGYF1, ART1, INTS11, ST13, MRE11, TAF1D, ZNF609, POM121, ACER2, ZNF148, SLC2A5, JMJD6, AFF4, GSTT1, NAT14, PFKFB3, WWC3, NADSYN1, MIGA2, KIAA0753, TRIM71, PPID, NCOA3, CASP6, PDIA2, LOXL1, TMEM150A, NEK1, ANKRD40, BTD, CCNYL1, FRAS1, PARP12, CAND1, SH3YL1, SAMD4B, MARK1, ZNF215, SLC66A2, CEBPB, CYP2W1, TAF7, NCOA2, C1GALT1C1, FASTKD2, TBC1D10A, CXCL10, SMURF1, SLC8B1, RFK, BCL7B, ERV3-1, TMOD3, ARSA, PER1, SLC25A42, CCNL1, UTP15, TROAP, MED4, TMED5, AQR, CDK19, ALDH6A1, INPP5A, C5, BDH2, THUMPD1, ZYG11B, ZMAT3, ATAD2B, UCP3, GPR17, RBM8A, RP2, AARS2, PNKP, TRIM13, TBL1XR1, FAN1, BRIX1, PODN, MFSD11, NCOA6, RNF2, CCDC71, KANSL1, U2AF1, ATP6V0A4, MPHOSPH9, OTUD4, ARFIP1, RIDA, REV1, GSS, VPS37A, COLQ, TLR7, CTH, ZNF598, ATG14, EP300, OBSCN, MAOA, AP4B1, KLF6, HMCN1, LUZP1, PWP2, CDKN2AIP, NT5DC2, ENDOV, PSME3, NSMCE4A, PPP1R15A, ACSM5, INCENP, NTN4, SEMA3C, CYP39A1, PEMT, SAT1, PCCB, MED8, ZBTB35, JAK1, TRIM59, METTL22, PM20D2, RPUSD2, PSMB2, SMC1A, GJD4, STK36, ALKBH7, RANBP10, ZNFX1, PLAAT1, HTT, ACSF2, NUP107, TMEM175, MPST, MAN1A2, UQCC2, SUGP2, THOC5, WDR33, LYAR, ENKUR, MAU2, GTF2B, CLK3, SARS2, DNASE1L1, TDP1, PRPF8, PNPLA3, WDR75, IRAK1, RASA3, SLC66A3, ANXA2, PDE12, PUM1, FNBP1, NLE1, USP1, SLC43A3, RFXAP, DAPK3, ICE2, COL4A2, CRTAM, UNK, TXNDC9, ELL2, NUDT8, ZNF180, CCNK, ZNF827, RNF170, GADL1, UPRT, MLLT1, TLCD4, TACO1, NGLY1, DCAF15, TXNRD2, ATXN7L2, ZC3H13, AKR1C3, KRCC1, SDR39U1, GABPB2, FBXL15, SCO1, IRGC, NOL6, ATXN1L, PPOX, PADI2, PSKH1, UBTD1, HAGH, CRYZ, CREBZF, RNF20, LSM14B, DEDD2, MATN3, RTN4IP1, BCAT2, REV3L, TMC8, TMCC1, EBI3, KLC2, MRPS22, WDR27, HOOK1, NKRF, UROS, ZBTB9, SMAD3, TADA2B, FOXO3, STK11IP, SUOX, RBM7, TSR2, SHB, CREBBP, CHD2, FBXO34, SENP5, PPM1M, CC2D1A, SPAST, PPP1R3C, HNRNPUL1, NOP58, IGHMBP2, PLOD2, PSMD3, IL31RA, PLEKHH3, SNW1, LRRC45, FBXO15, PRDX1, PDZD11, DTWD1, ZFR2, ARRDC4, UCP2, RECQL5, CETN3, ACBD4, ARID1B, COQ6, KEAP1, HGF, KIF7, NFKBIZ, RNF146, FREM3, GRK6, PDHX, ARPP19, CIC, CTDSPL2, PTPN23, MBD1, ZNF197, ADAMTS1, IREB2, GOLT1B, ERICH6, C1QTNF2, CCNT2, POGZ, ALG6, ORC1, KLF10, INO80E, FAM76A, SUPV3L1, TLR3, SLC40A1, PDIA6, PRXL2C, MKRN2OS, TST, MTIF3, CRK, NOP2, ZHX2, BUD13, MYO10, WBP2NL, DNAH2, YTHDF3, HSF2, CREB5, SRD5A3, MLH3, OTUD7B, TFB1M, FAM193B, SRCAP, GAL3ST1, TRIM66, PDE7A, TESC, ORMDL1, ACAT1, GTF3C2, HNRNPH1, ARID5A, GNL3, CCNL2, ZBTB1, CCDC12, ZC3H18, GCLC, ACTR8, KYAT3, HELLS, IL7R, TRIM39, CROCC, HIF3A, TBC1D31, P3H1, DDX39A, CHEK1, RELA, GGA1, TM2D2, PPIG, GMEB2, SNX11, MRPL53, CTNS, PLEKHA1, ASNSD1, SCAPER, ASXL2, CFAP52, MTO1, BECN1, IDI1, LCMT2, ACAA1, LIPA, UBE2M, SP4, TRIM8, SSPN, STAG1, GPC6, TRAF6, ANKLE2, MAP3K8, SYS1, TBC1D7, AHR, SEC24B, RRH, EP400, MARCKS, PPARGC1B, FAM168B, ABT1, ENOSF1, KANSL3, METTL16, TMCC3, NUP93, NAE1, RBM14, ATP7A, ZDHHC23, TRMT10B, RWDD4, PGGHG, HECTD2, XPA, MYH9, DACH1, CCDC146, KLHL8, MOCS2, FBXL19, TENT4A, SLC47A1, CSRNP1, MARCHF6, LSM11, STRADA, ATAD5, ITGAX, HRAS, SCAF4, BABAM1, GNA11, PIGO, PAXBP1, CHD1, DHRS4, TP53BP2, HK2, ELOVL7, ZNF518B, IFNAR2, MRI1, RALB, TMT1A, SMUG1, RIBC2, PLAU, PSMC2, PHC2, AQP3, NKAPL, CRTC2, MAX, TMEM143, UBE2J2, ARV1, CEBPD, MFHAS1, INO80D, SNAPC1, KLF11, TUBB1, IFNGR1, TMEM185A, ZWINT, XPNPEP3, EGLN2, ZNF726, KSR2, HSPH1, NUCKS1, WDR62, TSTD2, DSE, CREM, LCOR, JADE3, FCHO2, SAFB2, CSNK1E, VSTM4, NFIL3, CHI3L2, BIN2, SLC38A9, MED16, EML2, SNRPN, TGIF1, SASS6, CNP, CYRIB, RBM12B, ALS2CL, SPNS1, C1QA, HINT3, PHF12, GPLD1, GTPBP1, BCL9L, LLPH, LONRF2, CNN2, USE1, CTU1, APOO, WEE1, POC1B, ZDHHC5, NCLN, CSNK1G3, ACSS1, GMDS, ZNF280D, UTP14A, IARS1, CETN1, ARL2BP, PPP1R12C, TRIP12, ZNF25, TFAP4, DNASE2, THAP1, FTSJ1, ZNF585A, MON1A, EFNB1, KRT7, BRD2, ANKRD11, PISD, CPSF2, ZNF268, CAMKMT, ACTL6A, PXDN, MAFG, CRY1, TTI1, ALKBH5, PRR14, NTRK1, FBXL14, ERCC8, TRIM24, LYPLAL1, MCM3AP, SEC61B, TIGD1, PRAF2, WDR35, TTLL4, MSANTD2, GTF2E1, ZC3H7A, GTPBP3, SIN3A, TRIM28, ATAD2, ZNF521, FBLN5, ENTPD7, WDR43, GALE, ARL13A, SLC25A19, S100A6, CD96, FMO5, DUSP22, FREM1, ASAP1, POLR2D, DHX37, KLHL7, STEAP3, BRD1, CYP27A1, MINDY1, GPR27, KPNB1, KLHL15, ERMP1, TAOK3, CXXC1, PSEN2, RFC3, TENT2, MIB1, PRDM6, SUB1, DPM3, SEMA4B, GATAD2B, GPAM, SIVA1, ADGRG1, TRIL, MTA1, SEH1L, SCRN2, PICALM, PRKN, KDM4B, KBTBD8, EPX, EIF5A2, SMO, PPA2, TMEM237, TESK1, IRF3, SLC19A1, OSGEP, TEX30, PYROXD2, KLHL34, PPCDC, ATP11C, ALG8, HAPLN3, ACTR3B, HNRNPA1, RMDN1, PURA, PLIN3, PSMD5, SMAD1, CYBA, STEAP4, CHD1L, IRAK2, SRA1, ANO6, YTHDC1, MYSM1, HCFC1, INTS9, GATAD1, EVI5, STRN4, SLC4A7, GEMIN2, RORC, CNOT7, TECTA, SLC4A5, STX17, PSMA3, NUS1, CEP63, POP5, NUDT12, ADHFE1, ZBTB17, TTC38, GUCA1B, PLCD3, REPS1, AHNAK2, IMPA1, ZNF281, CHUK, ZNF143, ENTR1, SPSB3, PLEKHF2, PDPR, SLC35E4, FAF2, SMARCD2, ACSL3, ENTPD5, ASTE1, FOXO4, DCAF5, ERCC5, HYLS1, POMT2, FN3K, ZNF585B, LRRC69, NHLRC1, JMJD8, ACP2, CDC14A, DOK7, WDR83, ING5, SETD4, RMDN3, CPXM1, CYBRD1, CCNE1, PIK3C3, ANGEL1, FRA10AC1, UBE2E2, SSR3, TMEM184B, ING4, ALAS2, VCP, BAX, PLAA, NUDT13, HERPUD1, STK17B, VWA2, DNAH7, AGBL5, TSFM, SGO1, SMAD6, CEP250, CHCHD5, NCAPG2, RUBCN, PIK3IP1, HCFC2, APTX, PRKAG1, ZNF318, PPP1R15B, NUP42, YIPF5, UACA, GLS, ACSF3, PTAR1, SLC44A1, ZNF208, FIG4, MAN2B1, CACNA2D1, ZNF665, PKNOX1, METTL2A, DYNLRB2, TSN, PRKG1, NAGA, TMPRSS9, PKN2, PRIMPOL, FRRS1, RAD21, THOC3, GRAP, BTG1, ADAMTS2, PIGQ, PCYOX1, AHCTF1, CAPN6, RNF19B, NANOS1, SMARCB1, MAML1, CFI, CARNS1, SLC67A2, ETS2, AKAP6, USP6NL, RNF150, FURIN, FLAD1, SYAP1, KRAS, CD74, MCM5, EPN2, KIAA0825, RALGAPA1, FAM120B, GPX8, PPIP5K1, SLC27A1, RNF19A, RAB11FIP5, ZFR, HDHD2, BORCS8-MEF2B, LDB2, AIMP2, KHK, RALBP1, NAA25, RGS10, ZBTB45, HSD11B1L, FRS2, CRAMP1, PLA2R1, UPK1A, KCNF1, TNFSF10, TPST2, PDE4D, STK35, GBGT1, PRKDC, DHX33, NUDT4, NEK2, CERS5, H1-10, PIM1, GOLGA3, CDKN1C, STX3, FABP6, MTCP1, LRBA, METTL21A, PDCD10, FAM135A, DOP1A, MAPKAP1, AGFG1, PDSS2, S100PBP, TMEM63A, TP53INP1, HSPA4L, TNKS2, SLC44A5, PCNX1, ALDH1A1, SALL2, DRC9, TSEN34, EEFSEC, TOX4, TRIOBP, GXYLT1, INSRR, PDCD7, NQO1, TMEM109, SLC6A8, ZNF341, MEX3C, NOL9, MMUT, CYTH1, FANCM, PEX12, SUZ12, TUT1, MIF4GD, GUCY1A2, NRIP1, ETNK1, FMR1, PRELP, CYP2A13, RALGPS2, MBLAC1, PSMC3IP, DSEL, IQCB1, TBP, CUEDC1, MEMO1, UXS1, PIP4K2B, GRAMD4, ZSCAN2, TMEM220, HSF1, FHIP1A, BCORL1, PRADC1, CMTR2, PHLDB1, FBRSL1, RNASEH2A, PTCD1, SLC35D4, TUBA4A, GATA1, PRTFDC1, FAM217B, CIP2A, CA8, MED6, BAZ1B, B4GALT7, DDHD1, SBNO2, ARHGAP26, ARID4A, PPP1R10, CSTF3, PMPCA, FBXW2, AP3B2, GPALPP1, PKD2L2, NR1D1, FKBP5, EDEM1, PNPLA4, TIAL1, CYB561A3, PRCP, SLC61A1, FBXW7, PARP1, MTERF3, RBKS, ABRAXAS1, MAP3K4, WASF2, RO60, CAB39, NAT10, ANKHD1-EIF4EBP3, ITGAD, SPRYD4, COQ4, ZNF276, SUPT20H, TADA2A, SLC35C1, PEX14, TMEM107, PPP4R3B, YTHDF2, CLEC3B, SH3GL2, AGGF1, SMARCC1, STAM2, PAN3, KLF2, SEPTIN1, NEU3, ARPC3, CDK9, RAPSN, ECI2, EPC2, MPHOSPH8, VPS13B, PSMC4, DCAF10, DGKD, ZNF277, PCYT2, SLC30A7, PUM3, RLF, PTER, NFKB1, ACTB, KIF13A, METTL8, ATPAF2, ZNRF2, SIRT7, ITFG2, PPP1R3B, ARID5B, RNF8, INPPL1, CMBL, UTP18, FLOT1, DNAL4, DOK1, CABYR, HSPA14, ZFAND1, SH3D19, DHPS, ACOT13, PRPF6, ESS2, ANKRD12, CBLB, HNRNPLL, PAN2, HAX1, ASRGL1, ARL10, SEMA6C, TAF9B, CDK2AP2, CLPTM1, APBB2, VPS8, CFHR5, BTBD19, BCO2, GCA, IGF2BP3, RUNDC1, NCBP1, TMCO4, PKNOX2, GABPA, MTA2, TPBGL, YPEL1, BRPF1, ARRDC2, ITGB4, ANKRD13C, USP14, SYNPO2, CTSV, CENATAC, DNAJB14, RANBP2, UBE2J1, HMGB2, ACOT11, RAD1, PCGF6, ATF2, LEMD3, ZCCHC24, GORASP2, S100A9, PLA2G6, EMC1, NCOA1, PHKG2, EXOSC2, PIH1D1, DCAF1, PSMD6, API5, SKAP2, MTDH, LRRC1, TMEM62, BAG6, RCN1, TMF1, EIF4A3, RNMT, DNAAF3, LMO2, VCPKMT, RSPRY1, MECR, PAXIP1, ALYREF, ABCC5, ETNPPL, ZDHHC18, BAHD1, GADD45B, RAB1A, OGDH, SESN2, TRAPPC1, SSU72, SAV1, TMEM138, RAB28, DPP10, MIER3, MYADML2, PCDHGA10, DUSP16, USP36, MXD1, MAMLD1, GNAI1, COL9A2, ZFX, CPVL, IP6K1, SOCS6, NIPBL, FBXL18, SSB, SH3PXD2A, HSPA5, N4BP2L2, RPS6KB1, MFAP3, SGSM3, FOXK1, PHF3, ALDH4A1, BRAT1, CYB561D2, DRC8, FHIP2B, BRD9, BPTF, GPR137B, NT5C1A, ZNF420, ZPR1, TAF3, RNF130, NARS2, MPP4, NFX1, MCM4, ZNF79, NANOG, GAB2, PPM1F, TRA2B, TUBGCP6, RIC1, ZC3H12C, HAT1, TUBA1C, TEAD1, FARP2, EPC1, FYTTD1, ZNF853, MAP3K3, SMCR8, SLX4, MFSD6L, GLUD1, CDK13, RALY, SRRM2, RFESD, DNAL1, SFXN3, EDC4, AS3MT, EAF1, PIAS3, DHX38, PBXIP1, VMA21, ZNF862, KCNJ2, NUP160, SERPING1, GNA13, ZDHHC6, SLC43A1, LIN54, TRNT1, TMX3, TMED9, CBLL1, PALS1, PEPD, ACCS, GMPS, DDX23, WHR1, FBXO45, PHLPP1, CNOT12, NPAS2, ING3, ATPSCKMT, LYL1, DCUN1D5, ALG12, CNTF, UBE2O, CP, VPS18, CTF1, ARSD, FAT2, HSPA8, ELMOD2, AMT, LIN9, WDR26, CBX4, NUP98, BTBD7, FNIP1, EIF2AK1, ZC3H12B, TSPAN9, ERCC2, LIAS, MEN1, SOCS4, PDK1, POLL, RNF14, EML4, RNF38, RSL1D1, FOSL2, GBF1, MTERF2, HERPUD2, SQSTM1, MPV17, ENGASE, TUFM, ARL13B, ZNF292, FBXL17, ADGRL2, CDC123, ZNF652, ZNF366, SLC4A1, NEK10, SLC2A9, ALKBH8, RANBP17, DCP1A, CNTROB, RNF122, CCDC59, RAP2C, DECR2, MAST2, ZNF470, PSMD12, NFATC3, PHF13, ORMDL2, ODC1, WAC, TRIM7, PHLDA3, ACAD8, AKAP17A, TAF2, MS4A12, JPT1, RNF212, ACSL4, PPIL1, MUL1, CCDC57, CDKL3, SAMD1, AP1S2, DUSP23, SLC12A3, FUZ, HSD17B14, RAB11FIP1, ABCE1, FBP1, RB1CC1, HMGB1, DHX30, CALD1, PROM2, PRSS55, MYH13, SOSTDC1, CC2D2A, PEX1, TTC4, PRDM11, OLFM4, KDM6B, SMC4, COPB1, BCL11B, ICMT, ZMIZ2, CNOT3, SLA2, CUTA, DNAJC25, RASGEF1A, EXOSC3, DNAH8, PLXND1, BEST2, ARHGAP12, CLN8, SPICE1, THEM4, PIGX, VAMP7, SH3BP1, ZNF628, C1QB, USP39, NFKBIE, TAPT1, MANEA, TRABD, LRRC43, SLC9D1, ZC3H12A, TRAPPC8, DCP1B, PTPRQ, CNOT1, WIPF2, ETV3, STRIP2, CWF19L1, TERF1, MYH7, STK4, ATF1, UBE2A, DBF4B, VWA8, NECTIN3, VPS53, DRC2, CCAR1, ZNF219, NRBF2, NDUFB4, MIS18BP1, KEL, NR1H3, DBT, RASGRP3, PPFIA1, AEBP2, TANC2, NSMAF, AKAP10, ZNF658, COLEC10, BNIPL, RFX5, FOXO1, LRSAM1, ARPC5L, DAPL1, SHC4, TGOLN2, MPI, IKBKE, JMY, IDH3B, ANKZF1, CA13, SLC7A2, LATS1, ATXN7L1, TPRA1, PTPRCAP, FAM199X, MYLIP, SAYSD1, TBC1D22A, SF3B6, S100A10, DIAPH3, IL1R1, IRS4, VIT, ELMOD3, SUGP1, SPOP, SP3, QPRT, PSPC1, SDR16C5, SGMS2, OSBPL9, STK38L, PIK3CD, CSF3, MYC, BANP, TOMM40L, FBXO33, PHF2, IDH3A, DNMBP, TAOK2, ECHDC1, ZBED4, URB2, VPS13D, RNGTT, APAF1, LDB1, MRPS6, NSMF, SLC7A3, RECQL, PECR, GTF2H1, RNF111, COG2, MLLT3, RAB22A, CBX1, CRTC1, KMT2A, IFT52, TENT4B, JKAMP, RFTN2, GPATCH3, MMRN2, EPS8L2, ADAMTS20, MED12, AKIP1, FAM8A1, NFYB, RBM6, MYORG, HLA-B, HHIPL2, SRF, A2M, SPECC1L, NSD3, MVP, SYNRG, UNC5C, RCC2, PYROXD1, PMP2, PMS1, CEMIP2, MROH1, ITGA1, ADAT2, PIP4K2C, SOBP, SAP30, EGLN1, BLNK, FUS, ECSIT, MEFV, VPS50, CLINT1, CPAMD8, HMOX1, COLEC11, KLF9, PAQR6, CCDC6, RRP15, PELP1, COL6A6, TRAPPC9, MCM8, JADE1, CPSF6, CHAC1, ZRANB1, MRPS31, AOX1, IVD, MSL3, AASS, SBNO1, ATP6V1D, RASA2, ARHGAP27, TSPO, SCLY, RNF151, ZNF830, DCLRE1C, LCAT, PIM2, SLC1A5, TMEM141, WDR1, STYXL1, ZBTB12, ATP6V0A2, POLD3, BGLAP, MBD2, IGDCC4, TRAK1, SNX15, PSMD14, HNRNPR, CSE1L, TM4SF18, SLC35A5, TAB1, TGIF2, RFC5, RAB3GAP1, WBP4, PSEN1, SNF8, ATG7, KLHL23, ZCRB1, CHEK2, CTCF, MLEC, PPP2R3B, TMBIM4, AKIRIN2, MIDN, LMF1, SCAMP4, NCK2, BCAS2, SPC24, YTHDC2, EHD2, CLPP, DYM, RBM39, FAIM, SAMHD1, CDC34, CRY2, MARCHF11, YIPF7, HAUS3, TLK1, KLHL27, PTPMT1, ALK, POLR3E, CIAO1, RAD17, CEP152, AP1G1, MRPS7, SNRNP200, MPP7, POLR2A, MAFK, SUGT1, GEMIN4, ADAMTS17, LGALS1, NEURL1B, ALDH18A1, SLC35B4, SENP1, ZNF91, SIN3B, MAP2K7, POU6F1, BAZ2A, MRPS18C, LSM4, EMD, PBX4, DSN1, SHARPIN, MGA, AMZ2, FANCE, NDRG3, MYO1F, NUDT21, CRYL1, MBNL2, PELO, AMY1A, MRC1, UBIAD1, AOC3, PITPNB, DAW1, TFPI2, DYNLRB1, TEX10, GALK2, EVPL, ARHGAP11A, FECH, TREM2, ATP13A1, DNHD1, ETHE1, HLTF, APOH, IGFBP5, ETFB, EPS15L1, HEY1, POLK, SUCLG2, LZTS2, ATXN7, HIBCH, SULT6B1, RIF1, PLPBP, DPH3, YPEL4, CD14, SMAD5, ARHGEF37, FRMD3, TRPM7, DUSP4, NUP133, CHIC2, CLYBL, ARHGAP31, ZFAND2B, GJA8, COQ8B, SLC5A3, SGO2, CSNK1G2, RPA3, CCNT1, BDP1, CPNE1, KCNJ10, PPIA, DYSF, BRD4, NCKAP5, WIPI2, CMTM4, HEATR6, BMP1, EFCAB14, CRP, PRRT3, OXCT1, ACSS2, RNF216, TASOR2, DYNC1LI1, PLEKHD1, RGS18, TTC39A, OMA1, AMBRA1, SLC35A2, RHOF, TNFAIP3, SEC63, GRK7, ZNF414, HSD17B6, OXSM, ADAM12, MIEN1, RBBP6, COMMD2, DSTYK, CCDC122, MAPK9, KDM6A, TYSND1, RAB8B, NR6A1, CDC5L, VKORC1L1, POLR1F, COMMD10, OXNAD1, ADCK1, TSC22D1, GSK3A, ZNF571, DCK, CPOX, NEU1, HNRNPAB, KYAT1, GSR, HERC4, PTCHD4, RAB8A, XAB2, LRRC58, SETD1A, RHAG, CWC25, GLT1D1, MAPK13, CDK2, DCLRE1B, GALT, EIF4ENIF1, PTPRG, EFS, TUT7, GATB, MRPS10, ZCCHC2, LTBP3, HPSE, GOLPH3, TRIM37, YPEL3, UBE2Q1, COL18A1, TP53, PRRC2C, GTF2IRD1, CA14, RPS6KA4, UBA6, ISCA2, LAMTOR3, GNAI3, CPNE8, ACOT1, CIDEA, SPINK2, ZBTB5, SPRY2, CDK11B, MRPL21, KDM1A, NDRG1, SCP2, ZXDC, LRIG2, CDK5, MATCAP1, NPRL2, FBXL3, TMC6, MAB21L3, CEBPZ, TIPARP, CRIM1, TBC1D17, SNRPD1, SGMS1, HSPD1, THNSL1, CIRBP, PPARA, PLA2G4C, SLC35D1, SULT1B1, AANAT, TRA2A, ZBTB16, SAAL1, APCS, CHSY1, SFPQ, RDH10, TBK1, FAM91A1, CASP3, DFFA, LRWD1, TRAFD1, TMEM39A, TMEM43, PPARGC1A, LGALS8, TLE2, PTAFR, CDKN1A, STIL, SCARF2, ZZZ3, RNF11, SERPINB2, TAF1C, BBS5, AGL, TPMT, RAD51, SNX10, MST1R, SYTL1, UBLCP1, SPCS3, ZNF784, SIRT3, MMAA, TMEM106C, PRELID1, CDK20, RPRD2, NASP, RNF145, SP2, BCS1L, BRD3, ACTC1, FBXL7, ETAA1, DCDC1, DOLK, KLF13, OGFRL1, FRMD8, PHF20, GPR146, GADD45A, SHOC2, HEMK2, ZNF687, DBR1, SELENON, CNOT6L, SRP9, F10, INTS6L, TSC22D2, SGTB, GCLM, NUP62CL, FAM185A, PSMA6, MTMR3, SGCB, RLIM, DUS2, SELENOI, DBF4, NCOA5, SYNGR4, RAPGEF1, PSMG2, ELAC2, ARL6IP4, IBTK, GSTA1, NAAA, AASDHPPT, DHX16, ZBTB41, FBF1, ZBED6, DCAF17, CAPS2, CREBL2, MBTPS2, CDC7, DGCR8, AGO1, TSPAN4, TMEM41B, NR2E3, MSS51, SMC6, MVK, DTNA, WFIKKN1, UBN2, TUBGCP5, HPGD, HNRNPC, CISD2, TOGARAM1, ZPBP2, SLC25A48, JTB, NHLRC2, ASB18, RYBP, NIT2, ACYP1, TSNARE1, WDFY4, UVSSA, BNC2, GORAB, GK5, PPCS, TRMT61B, MLLT10, NOTCH3, LIPE, STAM, SPTB, PLA2G7, ARSK, RAB30, AMDHD1, ZBTB44, PTGR3, FAM178B, PLOD1, MSL2, SLC35E1, AGO3, ZNF384, IGSF9B, TTI2, HEMK1, PHC3, SPEN, ATXN3, ANKRD52, CSNK1D, IFT27, ARPC1B, DYRK1A, HAUS2, FAM76B, NRF1, SEC22A, CD40, DDB2, TRIM62, COQ2, TBC1D5, RBM33, BCOR, PHF1, UBE4A, N4BP2L1, CIAO2A, HELZ, CHST14, FNDC3A, SMG6, DENND3, MFN2, PEX5, NMNAT3, RABL3, CSGALNACT1, SPPL3, DPF2, ADH1B, NCOR2, PPP2R5A, KIF15, HIPK3, LONRF3, HENMT1, HGH1, SLC20A1, NUP58, RGSL1, TMEM69, EIF4E, RIPK1, GNG12, NPHP4, TBCK, RNF185, MAP3K5, FLT1, DNAAF5, ASPA, CNPPD1, H1-0, CEP350, RABGGTA, LGALSL, HECA, GIT1, KLRF1, ASB4, FBL, POFUT4, ZNF214, TMEM222, COL23A1, PTGES, XRCC4, BID, JOSD1, RBMX, VPS41, TMEM131, PTX3, EVA1C, MAT2B, DBP, MAP3K2, UBE2Z, ACSBG2, TIMM21, ZC3H4, TXNRD1, LCLAT1, MRPL52, AMMECR1L, FBXO25, HNMT, IL4R, EHMT1, FAM161A, SEC16A, GGT5, KANSL2, BTBD10, LRR1, TRIM41, VSIG4, KRR1, SRSF12, DR1, QKI, KLHL17, AFF1, SLC75A1, IFT25, PTCD2, HSPA1A, VWF, DDX20, SLC39A7, AP1AR, HCCS, MANBA, TMEM144, POLG, RAD51D, TAB2, MAN2C1, PCDH9, TICAM2, NOL8, ZNF84, ABCA8, SCAF8, NXF1, MED26, HEG1, COX15, ILF3, ACRBP, SMC1B, DPF3, SHROOM3, RASSF5, DCAF12, DAZAP2, RIOK3, NIT1, CPSF7, ZNF160, TXLNG, CD247, STAMBP, NCF2, POLD1, YPEL2, ASCC3, RABGGTB, ZBED1, WTIP, NUAK2, WAPL, RRP1B, MICU3, GPR137, PPM1D, HEXIM1, SEC11C, SLTM, ARFGEF2, METTL3, PSMB9, C1QTNF1, PARP4, SRPK1, SLC4A1AP, FOLH1, RBM26, EMP2, TATDN3, SELENOS, STK40, GLT8D2, DOT1L, CAMK2A, TMEM177, COL15A1, CDK1, EIF1AY, KHDRBS1, RASSF7, LETM1, DPP3, NUP153, EZH1, XPNPEP1, TOP3A, DERL2, CHID1, LAS1L, RBMX2, GLCCI1, XKR8, SERHL2, MAG, TCHP, KCNJ8, IFT80, EDC3, PRDM2, IPO11, HBM, CHDH, CDC73, IQGAP1, MACO1, SLC20A2, CAMSAP1, ITGB6, PDCD6IP, RAB40C, LRRC42, PRPF3, APEH, RFX2, EPHX2, CEMIP, TMEM42, C1QL4, AFG2B, VAMP4, SPTY2D1, PARP3, GFM2, SNX3, DDI2, MPV17L, ZNF879
